Gene lists read by software from the paper's tables and supplementary files (Rummagene). Names were converted to human gene symbols, whatever the organism studied; row order is not kept.

Genes (2465): WFDC2, MITF, BIK, ADAMTSL3, SOX11, SLC38A5, HES2, NYAP1, BEND6, PDE2A, RAB3D, GJB6, DAPL1, IGSF9B, CAT, NIPAL4, CEACAM1, PLLP, FOXI1, GSDMA, OGN, SYT17, SAMD14, ARHGEF19, CLEC3B, MRAP, MICAL2, GLB1L3, SERPINA5, ERMN, OSR1, SALL1, LRRC26, ALX4, DYDC2, IGSF1, LPL, CFAP91, KCTD16, KRT33A, LAMA3, CSTA, ITM2C, ACTRT3, SPRR2E, CHST6, SLC1A6, KCNK12, GPR12, ITIH3, CNTN1, ANK3, KRT27, TGFBI, ACADL, MBL2, PLA2G4C, C5orf58, GCHFR, SIGLEC10, ACSM2A, SBK1, TDRD6, NHLH2, DIAPH3, S100A8, SCGB2B2, GYG2, FREM1, ABCA4, PCOLCE2, KRT33B, RASL10A, ALDH3B2, TFCP2L1, VIP, ITGB6, PRRG3, SOX9, RGN, CHMP4C, MTARC1, NR3C2, SEZ6L2, ABLIM1, MAP2, CRACD, DAPK2, DLX3, PCDHGB3, CTNNA3, MGAM2, SACK1D, MYOZ1, DNAH12, SEMA3G, FAAH2, IBSP, KRT72, SFRP1, ZNF229, DHRS2, RAB11FIP1, C1QTNF9, SPRR5, S100A9, DERL3, ENDOU, ABCA10, CRISP3, PHKG1, AIF1L, COL26A1, PTCHD1, OXGR1, KCNIP1, KRTAP5-11, HOXA11, G0S2, TTC39A, SP7, TCF23, APBA2, OR10AC1, C16orf89, ALOX12B, SHISA6, CYP19A1, ZNF728, ASIC2, CAMK2N2, COL12A1, KRTAP2-1, TTC9, DEPDC7, TP63, ZMAT1, NGEF, COL4A4, EYA1, ERICH3, DSG1, LOC102724197, SPATA31H1, TCHHL1, HOOK1, MLXIPL, CTHRC1, TTYH3, TNS4, CYP2E1, NT5DC2, MYOM1, RAP1GAP, RFPL1, LAMC2, GALNS, MAPT, IL21R, NOL4, CERS3, MYH14, PANO1, MCOLN3, SLC6A2, MEIKIN, AGR2, BGN, FIBCD1, DAZL, CDC42EP4, CEMIP, SACK1A, SYT14, AIFM2, UNC5B, MAL, GPAM, SMIM1, ADARB2, KRT78, NXN, OPRD1, MEI4, TNNC2, WDR17, IGFL2, KCNF1, GRIN3A, PSIP1, ANGPT4, TRPM1, C5orf63, DNAL1, SLC6A11, RIPK4, RNF43, ANGPTL5, SPINK5, C1orf167, JAKMIP2, GPRIN1, SLC16A3, LRRC2, SCARA5, EDIL3, KRT32, PLA2G4E, EML5, STRIP2, F10, CIDEC, RBP7, OVCH2, GRPR, DDR1, CBLC, MPL, TMC4, P2RY14, TYR, EEF1A2, IVL, CAPN13, CSRP2, GRIK5, GCNT2, GPR141, DRD4, KRT35, FGD4, KCTD4, PLPPR3, PRICKLE4, LEPR, TRIM61, RDH12, SCN7A, KRT10, FETUB, HOXD1, F7, DNAAF8, MATCAP2, FSCN1, MYOC, AMIGO1, RAB38, FBXO16, SULF2, DEFB118, ACR, KLF17, SERPINB5, DLGAP2, RAB3B, ARHGAP8, HSD11B1, ITGB8, CYP4A11, PLOD1, ANO9, RHPN2, S100A1, TNFSF14, DNAJC6, CR1, KPRP, KCNK3, RYR3, RBM11, FNDC1, H2AC15, GJB7, SMIM22, ARL4C, CDHR1, GPR37L1, ERN2, CALN1, COL2A1, GAS2L2, GRIK4, FFAR4, CEACAM5, IL16, ANKK1, DMKN, ROPN1, GSN, VTCN1, MUC15, CLDN8, IGSF21, KCNMB1, ADRA1B, ARHGAP40, DRAXIN, LRRC36, SLPI, HTRA1, UTS2B, PEX5L, MAP7D2, MAOA, PRKG2, TGM1, AQP3, NMUR1, SH2D3A, COLGALT2, GUCA1A, NEFH, NIPAL1, SVEP1, ASPRV1, KREMEN1, H2AC6, CNGB1, ESRP1, KLB, LCE6A, CLIC5, KSR2, KCNRG, FLG2, IGSF9, SLC25A21, HHATL, ALDH2, GPRC5D, TMC2, SCN2A, RSPO2, ASB14, MSI1, CECR2, SLC9A5, SOX6, OLFM1, PRSS35, MIF, MARCKS, ABCA3, PLA2G4D, C2orf15, TPPP, F3, SEPTIN3, SLITRK2, TMEM132E, GFAP, DUSP22, TACSTD2, GRIA2, PLA2G5, PITX2, TMEM61, ALOX15B, NTN3, RDH5, ADHFE1, ANOS1, TBX22, SLC35F4, CLEC5A, CGN, C1orf116, MARVELD2, SERPINB13, MGST1, PLD5, NWD2, CDH15, CFTR, SCG2, WDR72, PAIP2B, CLIC3, SDR9C7, C1orf115, STK33, LRP1B, GGT6, DENND2D, HOXC10, OR4F15, APLN, KRTAP9-3, PKP1, TIMD4, OSTN, MFAP2, PLA2G2A, LRRC7, TCEAL2, SNTG1, CYP4A22, OPRK1, SGPP2, TMEM255A, RAPGEF3, SCN9A, KIAA1549L, LOXL4, SEC14L6, AWAT1, GAL, GLS2, GXYLT2, SCUBE1, KCNA1, LCE1E, CCL18, GLDN, VEPH1, SLC27A6, VSNL1, GJB5, DCD, LCE1D, ABCD2, SYNE3, CYP39A1, BNIPL, SLC9A2, AOC3, GRHL1, ACER1, SYP, DEUP1, SV2C, CDH7, IYD, JAKMIP1, FAM3B, KRTAP1-1, FAM153A, UGT2B11, PCP4, GALNT12, THBS2, CELF5, GAL3ST1, TCN1, PTPN3, SELENBP1, IL36RN, KLK5, ATP10B, CCDC39, KRT5, PLA2G4F, CADM4, NMNAT3, TMEM59L, C2CD4B, SOD3, SLC44A5, LLGL2, C14orf180, DNER, ASPG, KRT23, ABHD12B, CCN6, MAMDC2, ZNF750, UBXN10, CASZ1, ACVR1C, EHD3, SAMHD1, SERTM1, PRR5L, ACTG2, DGKI, PSORS1C2, VGLL2, CDKL2, B4GALNT1, PLCB4, PTK6, CDON, SPRR1B, KLK13, TMEM125, KRT4, CYSRT1, CD24, HHIPL2, CHI3L1, TYRP1, CBLN1, TAS1R3, SPON1, PYDC1, SMPDL3B, PPFIBP2, CNNM1, SLC4A4, ANGPTL7, CEACAM3, IGF2, SLC5A7, ACSL6, SPATA45, CRISP2, MLLT11, TTLL6, IRX6, PPP1R9A, BCO1, INSM1, SPRR4, TDRD1, MAGED1, COL8A1, SLC17A7, KANK4, MUSK, LCE1C, ZC2HC1C, TRABD2B, TPD52L1, NPFFR1, VSIG10L2, MAB21L2, GPD1, PRR9, GRXCR2, RIMS1, SNTG2, ADORA1, LYVE1, TSLP, SLC5A12, SCNN1B, GPR143, SAPCD2, ENTPD7, SERINC2, UBASH3A, SUCNR1, C4BPB, PGCKA1, KRTAP5-10, DACT1, TRPV6, ATP13A4, KLK1, PNPLA5, CCL15, SCN5A, MYO5B, SORBS2, TNXB, SORL1, HEY2, GABRA4, TCP11, CLDN11, TDRD9, STX19, ADGRF4, SLC6A14, SERPINB12, IL17RE, KCNH5, S100A7, APOD, TNNC1, OSGIN1, SOX5, TPD52, GLP2R, VXN, SH3BGRL2, FIGLA, COL16A1, PF4, MT4, HBA1, RARRES2, SHMT1, ATP2A1, H2BC26, ANGPTL6, DKK3, PLOD2, UMODL1, KRTAP4-5, INSYN2B, SLAIN1, EGF, SLC16A9, ADGRD1, TMPRSS11F, A1CF, RELN, CRCT1, LY6D, VIPR1, C1orf53, KCNB2, SMCO2, GPX7, PPP3R2, PYCR1, SSC5D, RAB19, CCDC9B, C3, HTR2A, CCL27, PLEKHA6, DGAT2L6, ZNF546, KL, SPARC, KLC3, CA2, KRT40, THAP9, CRB3, FRMPD1, ST6GALNAC2, SERPINB4, TC2N, FFAR2, SLC3A1, ARSI, MUSTN1, ECEL1, CGNL1, ANXA3, COL5A3, TMED6, SYNE2, PROK1, TNFRSF12A, GPRIN2, PTPRQ, TSTD1, KCNQ4, THSD4, RSPO1, NALF2, AK1, SOHLH2, PRIMA1, APC2, CRYAB, SLC4A3, H2BC12L, CDK5R1, FAM184A, SACK1E, KRTAP4-4, LY6G6C, TSPOAP1, CLDN7, AQP9, MYMX, ABO, ZNF536, COL7A1, OCA2, WDR86, KRTAP4-7, SUSD5, CACNB4, ADGRV1, SCGB2A1, WSCD2, PROB1, NANOS1, IFNLR1, CLDN3, NCS1, BMP3, SNAI2, PDZK1IP1, ELFN1, MAPK8IP2, SYTL1, FUT2, CLDN1, CWH43, COMP, IL1R1, KLHL35, CKMT1A, AWAT2, AOX1, TUBB4A, NTF4, POU5F1B, GPR88, ALDH3A2, TDO2, RGS17, KRT2, SLC8A2, OVOL2, ESR2, ART4, FSCN3, DPY19L2, VSIG8, PTCHD3, CAMK2A, DPYSL4, FRMD7, DLEU7, LCN2, SORCS2, MAP7, KCNH1, L1TD1, ADAMTS6, GDF5, SLC14A1, CCL28, CKMT1B, SPP1, GPR84, AQP2, ASB4, ENHO, TACR1, BAIAP3, SLC27A2, UHRF1, NPY5R, SPDEF, NR6A1, IMPDH1, SLC5A1, INAVA, TMEM45B, SLC16A11, RUNX2, ASPN, MUC7, COXFA4L3, NME1-NME2, CYP1A1, TP53AIP1, HSD3B1, PCSK9, SLC9A4, C1orf210, NXPE2, FAM25C, SPHKAP, TMPRSS5, WNT4, CSDC2, PTGDR2, GPX2, FOXL2NB, CXCL17, PDE9A, GABRP, BMP1, KRT17, SYNM, IGFALS, SLC26A5, FNDC10, CCSER1, ABTB2, ALDH1A1, LUZP2, IL38, LTB4R, SCARF2, COL24A1, LYPD1, EPHA3, COL6A3, AP3B2, KRTAP1-3, ELF3, PTPRD, SLC25A18, ODAD3, COL6A1, SH3GL2, KRTAP24-1, ELMO3, KLRC3, MYMK, HAS1, SLC4A11, HAND1, CDS1, AIRE, PNPLA1, SRL, PFN2, CYP3A7-CYP3A51P, EPCAM, ARHGAP28, SCX, CDH1, KRT8, PROKR1, ITGA7, FYCO1, PSD, GIP, KRT7, ONECUT2, RNF225, ANKRD18A, MINDY4, MMP11, TGFB3, SPTBN2, CNKSR2, SEMA3E, KIAA0319, CTNND2, PPDPFL, GABRG3, EVI2A, FAM47E-STBD1, FGF11, KCNK9, ZNF474, PAX6, OLFML1, SHISA4, ADAMTSL2, SNAP25, FBXO2, MUC16, GPC3, LRRTM3, CCL11, ALDH1B1, CLEC2A, PKP2, ENTPD2, KCP, TINCR, HEPACAM, MAPK15, CGA, PRSS22, ROBO3, TP73, LCE2C, SCGB2A2, CYP4F22, SMIM35, SPINT1, SEC14L4, SLC29A1, METRN, SNCG, MPZL3, ESPN, KLRC4-KLRK1, GRIN2D, C6orf15, SHOC1, ACP3, ANKRD30A, ALG1L2, FBN2, LYPD3, GLB1L2, GIPR, TMEFF1, SERPINA12, LEFTY2, MMP1, TTN, ECRG4, LGALS7B, LMO3, RAB17, VSIG10L, ITGA10, PGR, ZSCAN4, SERHL2, BRINP1, CASKIN1, HS3ST3A1, MUC21, TRPM6, AZIN2, TMEM244, PENK, IGDCC3, NRXN1, CXXC4, NMNAT2, ENPP5, KRTAP16-1, PPP1R14A, PM20D1, VSIG2, ENTREP1, GRAMD2A, PNPLA7, RXRG, TMPRSS13, CIMIP2B, LVRN, MACC1, LRRC15, ADAMTS4, C17orf107, TNNT2, SLC13A2, SAA2, PARD6B, EMILIN3, CCDC68, TMC5, CHRDL2, ALAS2, PTGDS, IQANK1, POPDC3, NOVA1, TEX12, LRRIQ1, CPEB3, AKAP3, SLC16A12, SPMIP6, FOXD2, TRIM67, COL5A2, ADH1A, RGS1, BAALC, MMP25, PKD1L2, SPOCK1, TDRD10, RPGRIP1, F2RL2, LURAP1L, TSKS, HMCN2, CKMT2, FABP4, CXCR2, SAA2-SAA4, VIT, TNFRSF9, GOLGA7B, CFAP161, PAK6, PKHD1, ABCC8, IRX1, SERPIND1, AQP5, CAMSAP3, APOB, PPL, TMPRSS2, DES, KDF1, TRAPPC3L, BHMT2, SDR42E1, RBM20, INMT, FAM25G, SPAG6, CFAP97D1, IL22RA1, GREM1, RRAGD, DCT, KCNJ6, MTSS1, HHIPL1, OTX1, TSPAN1, KRTAP19-1, ATP13A5, PRKAA2, ITGA4, WIPF3, MAL2, FKBP10, FAM169A, GGN, SALL4, KCNC1, PRRG4, PLAAT3, CDHR3, GPM6A, KRTAP9-2, NTRK1, DNAI7, CCBE1, FOXJ1, KLHDC9, TMEM92, HYAL4, HOGA1, NLGN4Y, HS6ST3, ERBB4, CADPS, TPBGL, LRRC17, KLK14, MUCL1, ATP1A2, SLC15A1, ZNF385B, SHISA2, SEC14L5, SPTBN1, GRID2IP, ADH4, ULBP2, RFLNA, DMTN, PKMYT1, HACD2, ADAMTS20, CA3, PLEKHG6, AZGP1, GRHL2, AKR1C1, BCAS1, MSMB, LOXL1, SERPINB2, SMYD3, RBBP8NL, VMO1, EPB41L4B, SH3RF2, CLGN, PTGIS, SYN2, IL12RB2, ZIC5, ANGPTL1, SPATS2L, TOGARAM2, DSC3, SAA1, INSYN2A, CATSPERB, FOLR1, CCDC192, ELANE, EMID1, GRB7, TTC6, RASAL1, SHANK1, MOGAT2, LINGO4, SLC24A5, KRT81, UGT3A2, FPR2, P4HA3, SV2B, POSTN, ADIRF, DNASE2B, TRPC3, BTNL9, RNF144A, CMKLR2, RGPD4, CSMD2, PGM3, P2RY12, FAM47E, SULT1A4, GLP1R, SCAND3, MS4A3, ABCA6, CYP2C9, STAC2, RASEF, SCT, LCE3D, GGT1, FOXF2, ATP6V1G3, CLVS1, INSRR, GH1, OR2A4, CDHR4, LMTK1, RAB40AL, LAYN, SCG3, KRT19, COL10A1, C5orf46, GPR87, LZTS1, TRIM59, KCTD14, KLF4, OLFM4, SAMD11, TP53TG5, COL17A1, RGS7, RYR2, CLVS2, FGFBP2, IRF6, C7, MATN4, ZNF766, DNAH17, GALNT5, HMGCS2, ADAMTS14, F5, CSN1S1, GNG4, SLC36A2, ALS2CL, KRT12, GPBAR1, LCE2B, TSPAN13, GPRC5A, HSPB8, PCP4L1, PAX1, GRIN2B, HCFC1R1, GSTO2, EPB42, CNIH2, PPFIA4, C1QTNF9B, LAMB3, PRSS16, SEMA3A, STRA6, SYNDIG1, PMAIP1, FLG, SULT1A2, PLEKHB1, DMBT1, ARHGEF37, CLTRN, KRTAP4-11, CERCAM, KRTAP4-9, CYB561D2, CCDC160, CLCA4, RHOV, DHRS13, SFRP4, CRHBP, MAGEE2, ADRB1, EVPL, MZB1, HOMER2, ATP2B2, ABCC4, TPO, P3H3, SCNN1A, MSC, HEATR4, FZD4, FN1, PCARE, DHRS9, CYP24A1, KRT85, FAM3D, MST1R, CCL19, SOX15, STEAP4, TMEM139, KRT222, FOXI2, TRIM6-TRIM34, CPM, TENM4, CCN4, MMP13, MLANA, CIDEA, HID1, SERPINA3, SLC39A13, SLC6A4, AKR1C2, SCGB1D2, TM7SF2, LGALS12, SOX10, BRINP3, KLHL31, MYO3B, FKBP5, MYH3, CHRNA9, PLPPR1, GLIS1, BLID, DCANP1, LGALS1, SLC47A2, SLC26A9, KLK6, WNT16, RORC, MATN3, KY, SLC22A3, MT1M, DNAH5, CDH3, TRIM29, WFDC5, TENM2, ILDR1, SLC24A2, FST, FAM171A2, PROM2, SAMD12, ZNF676, PPEF1, KRT74, FOXE1, DEFB132, GALNT16, KRTAP17-1, CD36, PGLYRP4, MMP27, GRIK1, PNMA2, NOXO1, UCN2, CCDC110, KRTAP5-7, LMOD3, MYOCD, CYP4F8, B3GAT2, CDH12, PCP2, PRKAG3, CASQ2, RIPPLY3, FGF5, MYH11, NEFM, AQP4, PRR15L, BCHE, KIF6, RIC3, ZBTB16, SNX22, ALDH1L2, HAO2, FGF16, SBSN, SACK1H, CFAP61, JPH3, KRT15, GRM8, FAM180B, KDELR3, ARNT2, KRTAP5-4, CYP2C18, NME4, CHRDL1, CCDC141, ALKAL2, TTC22, CCL23, HRCT1, LEP, CHRM3, B3GNT3, ROR2, ARSF, TNIK, ADRA2B, P3H1, SPP2, ACE2, SRSF12, CHAD, BIRC3, SULT2B1, ATP6V0A4, LIN7B, HPDL, SMPD3, CLDN19, TCF7, PLIN1, CAVIN4, AADAC, LGALS7, STIMATE-MUSTN1, NICOL1, SEPTIN11, CNR1, TRIM72, NOS1, PROM1, KRTAP3-3, PHKA1, ADH1B, CHSY3, RASD2, SACK1C, CXADR, COPZ2, ALPL, PMEL, PNMT, POU3F1, USP53, MOGAT1, LGI2, HRC, SYT6, SIGLEC15, BANK1, ENTREP2, PPARGC1A, CLCA2, TOX3, KLK4, SRCIN1, SYCP3, KLRD1, LIPG, CXCL1, UGT2B28, SLC26A4, ZDHHC11, BTBD16, SYT15, TPRG1, SGCG, SCNN1G, KLF15, RASGEF1B, DLX4, EPS8L1, PCSK1N, RAC3, CDH11, COL1A2, MESP1, RHCG, HS3ST4, OPCML, SNORC, SPON2, RAB26, NCR3, CD300LG, ANKRD20A1, PRG4, VWDE, SLC14A2, DCST2, IRX4, PCYT1B, CAPNS2, CLCNKA, CKAP4, CH25H, FER1L6, CCNE1, SGK2, LIFR, KRT14, TOMM6, KCNIP4, HRH4, NSG1, SLC1A7, DSP, TMOD1, SYBU, F12, KRT80, PLA2G4B, KCNN4, WDR93, TRIM17, LTF, ANKRD18B, RGS6, ADGRE5, ARHGEF16, KLF5, FCGR1A, SCN3A, C6orf132, FGF22, MEX3A, LOXL2, PDK4, NRK, TOMM20L, BEX5, CACNA2D2, RBP5, EME1, RGL3, ADM2, TXK, DCX, WNT7B, IGFL3, GLRB, P2RY4, RAB15, DNASE1L3, CEND1, TRIM73, BARX1, GJB1, GJC3, ANXA8, KRTAP5-2, MDK, H3C11, THEM5, A2ML1, SPTSSB, ASIP, ACKR2, SORBS1, SDR16C5, SULT1E1, GLYATL1, BLACAT1, RTN4RL2, SYT13, ESRRG, SACK1F, ATP6V1C2, SPOCD1, UGT1A7, SEL1L2, KLKB1, MC5R, ECHDC2, PRSS12, PLCH1, KLRG2, MXRA8, LCN1, CIMIP2C, MAPK12, SPINT2, RPS6KA5, TM4SF19, FMN2, B3GNT9, COL8A2, CCIN, ADAMTS18, SOSTDC1, BMP5, CDC42BPG, TMPRSS4, CILP2, FOXL1, LINGO2, GCNT3, TMPRSS3, PRODH, DEGS2, C1QTNF6, ZIC1, ALDH1A2, VSTM2A, PLPP3, KRT6B, GSTM5, ABCG1, GABRA3, GREB1L, EN2, WNK2, ZNF831, LHFPL1, NEURL3, LACRT, FGF14, CAB39L, CRYBG2, IL13, GRIA1, BPIFB4, PLD4, COL5A1, EMILIN1, MYL3, PRMT8, KCNJ13, ADAMTS15, ELF5, SLC7A10, FGFBP1, CAMK1G, SYNE4, TRARG1, CNGA1, KRT18, SCN11A, FZD2, GRIK3, ISG15, PAK3, CYP4F3, MSTN, P4HA1, GSTA3, PCLO, FCGR3A, ECHDC3, PLXNA4, LIPJ, BNC1, SPMIP5, SLC26A7, HAP1, C2orf72, CCER2, TRPM8, PDZK1, ST6GAL2, P3H4, TSPAN8, ZNF469, GPX3, RNF223, AGBL1, TMEM158, NID2, SHISA9, FSTL4, RIMBP2, NTS, SBSPON, SFRP5, FAT3, LIMS2, LCE1A, CCN2, ST14, ANKRD30B, KLK10, HMGA2, NLRP2, STC2, CNIH3, TRDN, ELOVL3, NOSTRIN, CHI3L2, KLHL32, PON3, XDH, BCAN, GLYATL2, NUPR2, XPNPEP2, NAP1L2, NME5, THBS1, CA4, MAGED4B, CCR3, PLA2G2F, WNT6, KPLCE, VCAM1, SP5, ANKFN1, CLUL1, TRPM3, TMEM26, FHIP1A, CYP4B1, ADRA1A, CRNN, PLP1, CETP, SERP2, SPATA6L, KRT1, TRIP13, CES1, PNLIPRP3, LOC102723475, KRTAP3-1, ATP2A3, TIMP4, CD164L2, NPTX2, UNC93A, ITIH5, SLC38A3, KCNK4, SLC2A12, IGF2BP1, EDN3, FGL2, GFRA1, PFKFB1, ZDHHC11B, ENTPD3, DLGAP1, RNF222, AR, METTL24, GPLD1, TMEM215, LMO1, ABCB5, POF1B, PRXL2A, DUSP15, MYO7B, LRRN4CL, CD207, LHFPL7, CNTNAP2, AP1M2, SLURP2, KRTAP5-8, PI16, ACAN, LILRB5, THY1, CEACAM7, AKR1B15, BRSK1, TACC2, ADAM22, CYP4X1, ABCB11, SCN3B, LHCGR, TMEM108, HAL, WT1, PLAUR, KRTAP4-1, FA2H, MMP14, AGMAT, WWC1, SLC35F3, TBC1D3D, PLEKHH1, KRT34, GRB14, SYT12, CORO6, ERICH5, CADM2, SHC4, OR52N4, DKK1, PRKAR2B, DGAT2, FADS6, MAPK4, SLC29A2, MYBPC1, TJP3, XCR1, WFDC12, TEX29, SPTLC3, KRTAP4-6, CP, NTMT2, CYP4Z1, ENAH, ADAMTS16, KRTAP4-8, PLBD1, SIGLEC16, MKRN2OS, PCDH8, PIP5K1B, KCNJ3, FAXDC2, PIK3C2G, ERC2, EVA1B, PRR15, C11orf52, GYPA, MYO5C, VWA2, TUBA4A, LHX9, COL27A1, COL1A1, TCHH, KRT83, IL37, SLC19A3, C16orf96, FOXA1, RGPD2, CLDN4, NELL2, RNASE7, LAMC3, HTR6, SOX8, OVOL1, SLC4A1, CLMN, ABCA8, SORCS3, XK, NCBP2L, NKX1-2, NTRK2, LRRC10B, HOXC12, RAI14, ZFP57, MEPE, HCAR3, SORCS1, CBARP, MAGED4, H2AC25, ABCA9, RXFP3, KRTAP2-4, SHISA3, OLIG1, TENT5B, COL11A1, HOXA13, ESRP2, BEAN1, C10orf90, KCNH8, ABHD1, SUPT20HL2, ARMC9, CYP3A7, FHAD1, IKBIP, RGS9, ADGRB1, LIPM, ALDH3A1, BTC, MLIP, PTPN20, RCAN3, GABRA5, RAB31, GRTP1, GPR158, A1BG, TNFRSF19, ANKRD2, MT3, AADACL3, ADH1C, AOC1, PPP1R1B, KRTAP12-1, BPIFC, ERP27, ALDH1L1, OLAH, MFSD6, ST6GALNAC1, CAPN12, MLPH, LGR5, CPA4, RUNX1, PIP, AARD, APOL3, STAC, BASP1, PTN, CELSR2, GRHL3, GPC1, SCN1A, NEIL1, KRT77, PTK7, KLK8, CADM1, MDFI, ARFGEF3, FAT2, DEFB1, CFP, SPINK2, DNMT3B, ROPN1B, TMEM221, LYPD6B, TMPRSS11E, MCOLN2, RPS6KL1, FMO2, KCNE1, DNAH9, HSD17B13, KCNG3, ATP1A3, C15orf62, NECTIN4, S100P, LRRN1, PLAG1, RNF39, LIPK, MUC5B, CST6, AHRR, ARC, TTYH1, NRP2, ELOVL7, KRT79, KRT71, TNFSF4, EDDM13, HAGHL, PNPLA2, ESR1, GOLM1, KRTAP9-9, YBX2, CCDC158, SHC3, NCAM1, KRTAP3-2, NPY2R, LAMP5, SRPK3, BABAM2, HSPB7, CCN1, MYH1, SLC22A1, BATF2, ITLN2, XKR7, ALLC, PGLYRP3, USP44, HBB, ALOX15, EFHD1, SLC25A15, UNC5C, HSPB2, OCLN, SAPCD1, ASPHD1, SFRP2, CKB, PANX2, HOXD11, PTPRN, FXYD2, CITED4, CDH2, CLEC11A, UBE2QL1, CEBPA, ARHGEF38, TLR5, SULT4A1, FOXN1, NAALAD2, MAB21L4, KIR3DL2, SLC1A1, PPP1R1A, XKR4, FAP, TEN1, DOCK9, CEMP1, SLC39A2, SLC15A2, PKHD1L1, PROC, PPM1E, TFPI, ADAM33, SGCZ, PAMR1, SHISA8, CD1A, ERFE, RAD51, GUCY1B1, SLC12A2, UGT2B7, TIMP3, KRT28, MARCO, PADI1, KRTDAP, PTPN5, SUPT20HL1, CFAP210, ARHGAP6, GAP43, CACHD1, NPM2, CYP4F12, LY6G6D, ANO5, SLC52A1, DNASE1L2, SLC23A3, KNDC1, DMD, DCDC2C, BEST3, STK32A, NWD1, JCHAIN, PLEKHD1, UNC5D, TMEM100, NRG3, EPHX3, ZFHX2, CPNE7, CBLN4, SLC24A4, CADM3, SCN4A, DBNDD2, NFIA, GRIN1, ADAMTS12, LONRF2, EPHA1, SULT1A1, OLFML2B, GRP, C9orf152, OR2A7, CA6, C6orf141, PGA5, OR2G2, KCNB1, GDF6, IGFL4, PALMD, RAI2, TMEM38A, KBTBD12, ASPNAT, UPB1, HCAR1, CALML3, C19orf33, EPHB2, FAM228A, SPATA13, IL20RB, LUM, PAK5, HOXC13, GJB4, CMA1, PCK1, NKPD1, NKAIN3, MYT1, KRTAP9-7, AK7, WNT2, CRACR2B, PADI2, EYA4, CREB3L1, CYP4F2, NRTN, PPP1R14C, CARD18, PITX3, KRTAP10-12, FXYD3, FAM110C, TESC, TF, KRTAP9-8, RASSF6, SERTM2, TANC2, COL4A6, TMEM40, BMPR1B, KIF12, XKRX, FOSL2, KRTAP5-3, HLF, FHOD3, BAMBI, GLIS3, SIX4, CYP3A5, GALNT8, PIGR, FBN3, B3GALT5, KCNK5, WNT5A, LAD1, ZFPM1, TRHDE, TMEM132D, PLIN5, CPAMD8, ZNF157, LHX8, CPXM1, MB, LCE2D, KCNK7, FOSB, STAP2, HRNR, GKAP1, GREM2, LPAR3, NRG4, CPN2, ELAVL4, PLPP4, ALOXE3, B4GALNT2, INPP5J, EPYC, KREMEN2, ABCC9, HIF3A, CILP, ULBP1, LONRF3, TFAP2B, AMPH, EHF, MAOB, NCCRP1, SDK2, FRRS1L, FIBIN, RXFP1, BIRC7, PI3, PLXNC1, ARG1, TDRD5, PCDHGA1, ACACB, COL6A2, USP2, RASSF10, KRTAP4-12, SRRM3, LRRC8D, KRTAP19-3, FZD9, ABCA12, IGFN1, PCDHGA8, KLF14, FABP7, ADAMTS8, ELAPOR1, LIPH, DDN, CPB1, UGT2B15, PLEKHG4B, EDNRB, RGPD1, KRT25, ZNF365, S100B, VN1R1, CDH18, FAM135B, ADIPOQ, CALML5, CARMIL3, MMP23B, LRRN3, MAPK13, ATP6V1B1, CSMD1, TRPV3, TUBB2B, JPH2, SOAT2, INAFM1, COL19A1, TNNT3, RCN3, TLCD4, POTEI, PRR7, KRTAP26-1, GPIHBP1, ACSM5, PGAP4, MREG, LAMB4, ADAM12, SLC12A8, SGSM1, NREP, CAPN6, WNT7A, DIO1, APOC1, CD70, PAPSS2, KIF26B, KIAA0408, CELSR3, PCDHGC5, ALOX12, C11orf24, UGT1A6, SPAG4, SGCA, ART3, LCE2A, KRTAP2-2, PTCH2, CFAP70, SLC47A1, LRRTM1, CHST9, SLC5A8, SLC34A2, GJA1, IL34, CLDN22, NUGGC, CASP14, ALX1, FAIM2, SULF1, SPRR2D, GDF10, UGT2A1, P2RY2, CAPSL, HSF2BP, ADGRB2, ABCC11, MAB21L3, HBA2, RHPN1, LRG1, SHISAL1, DQX1, HAPLN1, FAM221B, NRG1, AADACL2, ST8SIA2, SDR42E2, LCTL, GDPD2, COX6B2, LMOD1, SPAG17, FGGY, NPC1L1, HCAR2, PKP3, BUB1B-PAK6, LGR6, C6, INA, CCL24, NDRG2, HOXA5, DLX5, NLGN1, KRTCAP3, GSTA1, PTGER2, FOXO6, THRSP, MASP1, AQP7, SACK1B, KCNMA1, RERGL, CHRM1, SLC2A4, CCKAR, FHL3, KRT73, E2F2, TLL2, CACNA1E, ZMAT4, AREG, CYP27B1, FAM107A, RASD1, S100A14, LIPN, NEFL, PLS1, KCNA5, OSM, EPPK1, LYG2, RGS8, NCMAP, MAS1, HS3ST6, TGFB1, MTCL3, BEX2, PRRT4, CHRNA5, PODNL1, SIAH3, APCDD1L, SFN, GDNF, SYT16, KCNT2, CXCL2, FMO5, TNC, C3orf80, GOLGA6A, PNLDC1, CLU, CD34, HAS3, RAET1E, CAPN8, RGS22, TGFBR3, SMIM43, SPRR1A, CFD, PC, KLK7, PLCH2, TGM3, SLC6A1, CHRNA1, DSCAML1, OBP2B, MYO1H, PLAAT5, CBLN2, SLC5A9, HMGCLL1, MAGEL2, BBOX1, FAM131C, CDA, TENM3, MARCHF10, ACSM1, GJB3, COCH, CHN1, PLCXD3, CCDC148, KRT86, TGM6, IGSF11, PSAPL1, ZNF93, SLC6A15, TMEM74, SLC23A1, ITGB4, PLIN4, SOX21, PHYHIP, MTMR8, C1QTNF4, CORO2A, HOXB9, IFNE, GLYAT, RPRML, INHBA, AK5, EQTN, CAMK2B, MYZAP, PIWIL2, SYTL5, DBX2, KLK11, LCE1B, CNTN2, ACSBG1, GPT, NPY1R, KRTAP10-11, PRPH, PDE1A, SCEL, COL28A1, MCHR1, RHOBTB1, KRT82, SYCP1, TGM5, MEDAG, CLDN10, RAB25, RIIAD1, KIF1A, PDE6A, PLEKHA7, DNAAF1, THBS4, ITPRID1, ANXA9, ATP2C2, KRTAP10-7, CHRNE, SLC25A27, HTR7, TIFAB, EYS, FAM43B, ERBB3, FBXO40, CTSV, MCEMP1, CEACAM6, LIPE, CDKN2A, EFCAB12, SCGB3A1, INSC, ESYT3, ZG16B, CARD14, DUOXA1, MAP3K9, TNN, ZMYND12, FABP9, TMEM213, CNKSR1, NEBL, HEPHL1, KRTAP10-3, PRSS8, COL4A3, KIAA1671, PLN, SERPINB11, FKBP11, TMEM266, NKX6-1, FAM25A, ZFP36, ESPNL, ETV4, OTOP1, NNAT, NPR1, SLC60A1, MAPK10, SMOX, NMBR, ELOVL2, TCEAL5, EPHA10, COBL, NRXN3, TAS1R1, ADCY8, PADI3, L3MBTL4, F2RL1, SPX, KRT26, CDH20, STAR, KRTAP9-4, ARMCX3, SLURP1, BSPRY, KCNIP2, TNNT1, EPN3, BCL2L10, FBXL16, ACSM6, FCER2, WNT2B, CNFN, HPSE2, EPHA7, SLCO4A1, FMNL3, BICDL1, B3GAT1, COL3A1, LCE5A, CHPF
Column: pgen.1010168.s011.xlsx-Sheet1-Gene_Symbol
Caption: 1172 upregulated and 1902 downregulated; 270 DEmiRNAs consisting of 143 upregulated and 127 downregulated (**S3**)  The differentially expressed mRNAs between keloids and corresponding adjacent normal skins.(XLSX)  Click here for additional data file

Paper: PMC9202908 (part 2 of 3)
